Paper: PMC11417785
Gene lists read by software from the paper's tables and supplementary files (Rummagene). Names were converted to human gene symbols, whatever the organism studied; row order is not kept.

Column: epigenomes-08-00034.nxml-Table_1-Gene_Region
Genes (6): SNRPN, GNAS, MEST, MTHFR, DAZL, DIRAS3

Column: epigenomes-08-00034.nxml-Table_2-Gene_Region
Genes (9): FKBP5, KDM6A, LHCGR, USP9X, YAP1, HOXA10, ZFX, CYP19A1, ESR1
